Paper: PMC8981660
Source: Rummagene, which extracts columns of genes from supplementary tables. Genes are given as human symbols even where the study used another organism, and not in the table's order.

Column: 13287_2022_2815_MOESM2_ESM.docx-0-Negative_expression
Caption: culture supplement or cell type. The expression of other MSCs markers, such as CD19, CD**2**  Additional file 2. Expression of surface markers evaluated by FACS
Genes (12): KDR, FUT4, TFRC, ICAM1, NCAM1, PROM1, CD5, CD33, MME, GYPA, CD80, CDH5

Column: 13287_2022_2815_MOESM2_ESM.docx-0-Unclear_expression
Caption: culture supplement or cell type. The expression of other MSCs markers, such as CD19, CD**2**  Additional file 2. Expression of surface markers evaluated by FACS
Genes (9): MCAM, ITGA5, KIT, CD274, VCAM1, CD4, CD86, CD200, NGFR
